Paper: PMC12263684
Source: Rummagene, which extracts columns of genes from supplementary tables. Genes are given as human symbols even where the study used another organism, and not in the table's order.

Column: DataSheet1.docx-1-Gene
Genes (5): STXBP2, PRF1, UNC13D, LYST, RAB27A

Column: DataSheet1.docx-2-Gene
Genes (7): LYST, UNC13D, PRF1, STX11, RAB27A, STXBP2, AP3B1
